Paper: PMC9149217
Gene lists read by software from the paper's tables and supplementary files (Rummagene). Names were converted to human gene symbols, whatever the organism studied; row order is not kept.

Column: Table2.XLSX-up-regulated_mRNA-GeneName
Caption: Click here for additional data file
Genes (858): SEMA6C, ARSG, JMJD1C, NTRK3, CSMD2, ADAMTS1, MAP7D1, PTPRB, POPDC1, RPL37, DYRK3, LYSMD2, LANCL3, PNCK, ADAMTS9, AARD, PEAR1, LAMA3, RGMB, RASD2, GARIN5B, TRIM63, LRRC23, PPP3CA, NOVA2, GADL1, KMT2D, MS4A14, DAB2IP, NOS1, ARL4D, SSC5D, FAM53B, SLC3A2, CCDC71L, IRAK2, RELT, USP2, LMOD1, TMEM88, FOXF2, CCDC6, KLF10, SERPINH1, SEMA4B, PRR33, PTPRR, ERFE, ZNF469, PPL, BNC2, NREP, IGFBP7, PPARGC1A, SEMA5A, KLHL23, CALM3, MMP15, EHF, ADAM2, DGKA, ZNF703, DIO2, ROGDI, SELP, TIPE1, TFRC, GFOD1, SEC14L5, PFKM, NPTXR, ELL2, MLXIP, SYNJ2, PTP4A3, HCN1, VIPR1, CTNNBIP1, BCAM, ERG, ATF3, ADRA2B, LDHA, JPH2, HOXD9, HEYL, FKBP5, ESR1, FAM135B, SUN1, TRPM7, GPX4, ARHGEF3, ELAPOR1, PODXL, DSG4, NTN4, HSPA12B, TDRD6, LYPD6, QPCT, ATG9A, TANC2, SLC44A2, KY, GPNMB, SEMA7A, PRSS37, CCDC88C, RND2, MYLK4, SLC25A25, PRRG1, SEC14L1, PDPN, MRC2, SHROOM4, CLGN, EBP, AK1, ZC3H10, ZNF366, NOTCH3, TMEM38A, MYO10, HOXC9, NR4A1, KLHL38, NDUFS3, BPGM, MUC4, GJA5, NFASC, CD82, GABPB2, SOCS3, CNTFR, TMEM176A, UXS1, S1PR1, PDHA1, ASCC1, KCNA5, DPY19L2, FGD5, HMGB4, RPL38, LCA5L, ANOS1, PIEZO2, CACNA1S, OLFM2, CHST2, EXTL2, PTPRN2, BCL6B, IRF2BP2, TRPC6, NT5C1A, ZNF541, PRM2, MDK, CIB2, PDP1, POU2AF1, ABTB3, TNNT2, H2AC17, TAPBP, FSCN3, GPRIN3, PCDHB11, PPFIBP2, ASB2, ELOVL7, MRPL46, MUC16, RREB1, ATP2A1, KLHDC8B, RNF5, SH3RF2, NDUFB3, GALNT17, PLCD3, MYH3, EMP2, HES1, USP53, VAX2, SLC7A10, GSG1, BANK1, SPEM2, ROPN1, MROH7, MIS18BP1, MPP7, PCDHB8, B3GAT3, KIF26A, MITF, NOS2, EEF2K, SLN, SLC4A7, B3GNT3, ANXA8L1, MYH1, FHL5, SPOCK2, ALK, MYO5B, ADGRL1, NEK7, SLC25A12, IGSF3, GFRA1, EML1, CHRNA3, MAF, MMRN2, MYH4, NR5A2, TBX15, TTLL8, KLHL10, TIE1, IVNS1ABP, CRTC1, PBX1, AFF2, GGT5, CBFA2T3, BHLHE40, SLC4A8, GPCPD1, ANGPTL2, ARHGAP31, PGM1, MALL, PPM1J, CA11, PGK1, EML6, RAVER2, EFCAB6, MSTN, MTX3, NECTIN1, COL3A1, CREB3L1, KLK7, MEF2D, RABGGTA, NT5C1B, GRK5, TGM2, RNF152, FBXO17, PLCD4, TPRG1, ARMC12, PHKB, TYRP1, TPM1, INSC, FHL3, MAFA, CREM, R3HCC1, NSG1, RBFOX1, PIGZ, PDGFB, HLF, MRTFA, CDC34, PLPP7, FADS2, ACSBG2, STEAP3, FAM234A, GALNT5, GADD45B, ADGRF5, SLC16A9, ZWINT, ZBTB46, RBM46, TNNT3, ATP1A1, RTN4RL1, SRRD, PKM, SLC16A5, CHST1, EMCN, AR, TLE3, CACNG1, ERAP2, RAP2A, KERA, RNF122, SPZ1, S100A12, CASTOR2, LSAMP, DYNLT1, NAP1L3, JAG2, PCBP3, PIK3R3, GATA6, TRMT9B, NEO1, TMEM143, PEG10, CDKL5, HYAL2, UBQLN3, H3-5, CHST15, SDC2, UNC5B, TSHR, LRRC38, PPARGC1B, PLXDC1, NUMBL, HOXA10, IFFO2, LRRC30, GPD2, RHOBTB1, WNT4, SMCR8, GADD45G, PCDH1, SCN4B, COL1A2, H2BC3, ZDHHC14, EYA1, UBALD2, SCG2, PFKFB3, MYF5, JCAD, MRLN, KBTBD2, CPA5, ITGB8, COL5A1, PDE4C, C8G, CA14, NKD2, PRKD2, GCAT, AFF1, OAT, TCF15, DLL1, H2BC1, SOCS1, ACVRL1, NFATC2, SLC16A3, SOX6, VSTM2L, ZBTB16, ANKRD6, ACTL7A, G3BP2, OPCML, NEURL1, KIAA0040, ETS2, ACTL7B, TIMP3, MISP3, AKAP3, VNN2, EMILIN3, CRYBG3, ROBO4, COL21A1, HSPG2, IRS1, FAM222A, PMPCB, MYL3, MTMR7, HDGFL1, USP6NL, FAM170A, MVB12B, FADS3, SOCS2, XXYLT1, CHRND, SPX, TFDP2, LAMB2, ACHE, ACTRT2, APLNR, DAG1, P2RY2, AGTR2, NAALAD2, SNAI3, PTPRD, PAK1, SIM1, MOCOS, ENPP4, NFATC1, PAQR4, REEP1, MYORG, ATG4A, REPIN1, H2AC14, PGAM2, GLDN, TMEM187, CHRNE, EFNA4, KCNT1, WBP1L, CCDC80, CCDC85A, SLC12A2, WSCD1, CYB5D1, TSSK6, ZNRF4, PER2, OTOG, ZFP36, P2RX6, CDC42EP2, PRAG1, PPP1R14A, GPI, ZBTB18, UNC5A, BMX, HSPB9, TLE1, AHDC1, COLGALT2, RXRA, POGK, SSTR2, CHST9, MUL1, SHANK3, TMEM59L, MTF1, SOFU1, FADS1, TEAD1, PLEK, MYLK3, LRRC72, LNPEP, CHD7, PER1, COL6A2, SKAP1, TCF7L1, HOXB2, ATL2, COL4A6, NPTX1, CBY2, RBM23, ACTL9, CRY2, GPRC5C, DNAH14, CCNYL1, ERGIC3, FHOD1, COBL, PLK1, METTL25B, L2HGDH, ARHGEF15, ENO3, ARAP3, ARRDC4, ARMC3, SNTB1, S100A9, FSIP2, DNAH2, COL4A5, RNASEH2A, TMEM120B, TGM3, GABRB3, ZNF750, TMEM131L, LAMA5, PIWIL1, MYH8, CDH23, RFX1, HPCAL4, DNAAF1, CDH5, RGS5, COL15A1, RAPGEF5, ZCCHC24, NPY1R, JOSD1, ITGA6, RPS6KA3, FAM78A, HOXC10, MYOZ3, KIF22, CCDC85C, FSD2, DDX4, TMCC2, COL1A1, ADGRG1, KANK3, HOXA9, PCDH12, WFIKKN2, VNN1, SLC49A4, KCNJ12, TMEM164, HDAC7, CCL1, PIEZO1, NRARP, SOX7, TMEM51, HDHD3, PDE4B, TNP1, ARHGAP28, ZNF524, PMP22, RPS17, ARHGEF28, ANGPT2, ADCY4, LUC7L3, RPL35, TESMIN, IGF2, PLAT, SLC4A4, KDR, PTMS, KLHDC3, ATXN1, PDHX, RGMA, UNC80, TRIR, RET, NEBL, DYNLL1, HIF1AN, AMPD1, CPZ, COL5A3, MOB3B, LRRC55, COBLL1, RPL23, LYNX1, NIPSNAP1, MNT, TMCC3, NFIX, IGFN1, SLC37A4, C1QTNF6, NRK, MYBPC2, PEBP4, ZBTB40, RND1, PAPPA2, ADSS1, ATP5MK, C7, NOCT, OLFM1, SORCS2, BEX2, LRRC27, OXT, KIF20A, RNF17, MRGPRF, COL6A3, ANGPT1, ZNF281, HOXA11, GAPDHS, NPPC, PPTC7, COL4A2, RPS29, NOTCH1, ASB11, SLC22A23, MT1A, CLSTN2, CACNA2D2, NTMT2, HRAS, PFKFB2, REPS2, PHGDH, CARNS1, ADCY1, MADD, ABCC5, SH2D4A, TBX1, CKMT2, ANKRD9, FAM43A, NDUFA3, PRND, OSR1, LHFPL3, BOLL, STIM1, FBXL7, BACH2, NOTCH4, RNF208, BMP2, PIM1, GJA4, TMEM109, DHDH, TMEM233, HMBS, ARC, PRM1, NRIP2, ABTB1, GHDC, CD93, ECT2, FGF10, TPI1, SIRAL2, COX7A1, SLC11A1, CHSY3, LUZP1, IGDCC4, CPXM1, MYH11, COL5A2, DACH1, NOS3, NAGLU, PLCE1, ORAI1, TSPAN18, GRIP2, RHOU, TFEB, CISD1, MAOB, TMEM201, ZNF74, EDA2R, HTRA1, GRID1, EXD2, TRH, CCN5, COL6A1, SHOX2, CATSPERZ, HR, IGFBP5, PLBD1, BLOC1S1, SGCA, SHISA2, CABS1, RERG, ODF1, PLA2G5, DPF3, MT2A, CDCA2, FOXO1, TSSK2, DDIT4, CAMK1D, BANP, LHPP, ASIP, POPDC2, PNISR, CLCN1, MARVELD2, TNK2, REV3L, ABCD1, SRL, FAM184A, MEIOC, SLC5A6, CELSR2, PGK2, ISOC2, LMNB2, DNHD1, PGP, NFE2, GPT, KIF17, GRIK3, LPIN1, KCTD21, DHRS3, SH3BP5, CCDC190, ADAMTS2, C1QL2, FRZB, PARM1, GALNT18, NFKBIA, PTX3, ATP2B2, NT5DC3, SPPL2C, LHB, ZNF516, UQCC2, SPEG, OSR2, PITX1, IP6K3, MGST2, VAMP1, RNF157, SHCBP1, NDUFB4, CHRDL2, MYOCD, PDXK, MRPS18A, HYAL1, VEGFA, MRPL12, EPHB1, HJV, EBF4, BMPER, VWA1, CRACD, PKN3, SAXO4, FBLIM1, SDS, FARP1, CNP, MBP, KIAA2013, COL4A1, SPATA2, PTGDR, GPD1, SLC41A3, CUEDC1, RGS6, FAM180B, DNAH8, ABI3BP, HRH2, TBC1D21, DHRS7C, ANO8, DNAI3, ERRFI1, STAG3, SLC9A5, CSGALNACT1, IQGAP3, PHKA1, STC1, FOXO6, POLR2L, RAB3A, ABCA3, LBH, EPPK1, MICALL2, KLHL33, JARID2, SLC43A2, PVR, NR4A3, CLK1, SBK2, NRIP1, DENND2B, TSSK1B, MYL11, ADAD1, UQCRB, ICMT, TMBIM6, ASB16, CDC42EP4, HIVEP2, TMEM176B, SLC25A19, H2AC25, C1QTNF1, HOXC11, WNK2, ABAT, FBXL22, ALPL, PDLIM7, SLC16A6, SH2D3C, SYT7, TPD52L1, LDLR, EFNB2, TNNI2, DEPTOR, MN1, PPP3R1, TRIM32, RDH5, TMEM145, FHL2, SCN4A, FAM240A, SPARCL1

Column: Table2.XLSX-down-regulated_mRNA-GeneName
Caption: Click here for additional data file
Genes (437): PIANP, BCAT1, SRCIN1, SYNPO2L, TRARG1, GSTM2, GAS2L2, SHTN1, VRK2, SSBP2, DLG2, NDRG4, CACNA2D3, GCLC, TMBIM4, HBEGF, SETD4, SLC17A1, SNAP91, C1QL3, ZBTB37, PAQR5, GPR137B, TOMM20, SYT1, PRR5L, FGF9, AOX1, TMEM268, IMPDH2, VGLL2, ALPK1, MYOM3, TMEM120A, NOAZFP, ARHGAP40, ADGRB1, GK, PERP, PFN2, RBP4, C9, RHOBTB3, AMPD3, MUSTN1, FCGR1A, SLC22A6, DCHS2, CTNNAL1, PCDH18, KCNJ1, ACTR3B, STK32A, NEU3, TLR3, TIAM2, DAO, IFITM10, DZIP3, FAM149A, CAB39, MEI1, PAFAH2, RAPGEF4, NINJ2, SNX10, RAB11FIP3, KIAA1755, NEFM, TRIM54, TINAG, MYBPH, SLC22A8, ZSWIM4, WDR62, DUSP11, AHI1, PRSS2, NEURL3, CRTAC1, NIPA2, DIAPH1, ADCYAP1R1, TTC39C, KIAA1217, SLC12A1, CSRP3, HIF3A, HSP90AB1, SFRP5, YPEL5, ABCG2, SH2D2A, HS3ST5, ADORA1, PTGER3, LDHB, RAB33B, TNFRSF11B, MGST1, MST1, PRRT3, ZNF385B, ITIH4, ARHGAP24, TEX15, CR2, UCK2, AGT, ABHD3, SMS, ADIG, ZNF774, SUOX, CXCL10, IMPA2, MBNL3, PAQR8, MCU, SGSM1, GNA15, TWF2, PDZK1, HACD2, CBFB, ID2, MCM6, DOCK2, UMOD, PTGS1, ADCY7, ANKRD1, GABARAPL1, TNNI1, IRF4, ATP8A2, METTL1, SLC22A2, ANP32B, C2, UCHL1, CDS1, PDE7A, POLR1H, SLC34A1, INPP5F, PLXDC2, KCNN1, CASP3, PLIN3, MYOZ2, PSME3IP1, AMACR, SHISA3, ELOVL6, MPEG1, RASGRP4, WDR86, CCRL2, AATF, NEXN, EPHX1, ARHGAP45, SMAD9, SCN5A, APOL3, SLC20A2, EIF5, CITED2, CLCF1, HSF2, PLIN2, NRCAM, EDIL3, WNT5A, KIF1A, STING1, S100B, TP63, TC2N, HOXC4, CDCP1, ARX, CERS6, CBLN2, RRAS2, EMX2, ANKRD2, MST1R, PCOLCE2, RASSF8, DIRAS3, SCRN1, SDK2, VGLL3, PHLDA2, MSMP, KCNJ15, G0S2, NUDT4, KIF5C, HDAC9, EIF2B3, MAMDC2, C1QA, RSPO3, UBXN8, FTL, DYNC1I1, ANKEF1, EXOC6, CLEC12A, XYLB, CXADR, AMIGO2, SERPINA3, ARID5A, PROX1, RNASE6, PKP2, PKHD1, PAX2, PI16, ARG2, ADRA1A, HOXC6, PTPRC, MLLT11, ADAMTS6, IL1RAP, RYR3, GLIS3, CDA, FBLN7, MYO1G, ALDH1L2, MAL2, FMO3, DOP1B, FGA, HOGA1, NNAT, LEP, ST14, FABP7, IL17RE, SCN3B, CYP2R1, TSSK3, IL33, LIPE, ITGAX, CIDEA, RIMBP2, FDX1, DPYSL3, FABP3, FABP4, SLC1A4, HABP2, PPP2R2C, G6PC1, SUPT4H1, DENND2D, ADAMTS20, CADPS, POSTN, GPAT3, AXL, ADAMTSL3, EN1, MTURN, PLIN1, PADI2, LRRC66, MTAP, FNDC4, CRABP2, CUBN, RPRM, LBP, LTBP2, ZBTB43, ALCAM, PPP1R1B, DIAPH2, AFG1L, GNPTAB, TRPC1, ENAH, FCGR2A, MYL6B, ADIPOQ, WDFY4, CD5L, ANKRD35, CD209, HAO2, UCHL3, ACSM2B, TBCEL, TGIF1, NMT2, C5, THRSP, NPR3, NIFK, SLC2A1, PPA2, ACMSD, CCDC3, UBE2QL1, MDFI, SH3GL2, CDH2, RO60, DNAJA4, KRT80, SLC28A1, PCK1, COPZ2, PALMD, GALNT14, COL22A1, HP, XPNPEP2, CYFIP2, TRAFD1, CEBPA, RASGRP1, TIMD4, ACSF2, KLB, FAM221A, GPR68, ACTC1, TTC39A, PDLIM1, RCAN1, ME3, MDFIC2, PDE3B, SNCG, ENAM, ESRRB, CRYAB, ABRAXAS1, RALGAPA2, CYP1B1, RPA4, GDF11, MCM10, RDH16, CYP4V2, RFFL, HAVCR2, RAB40B, HOXC8, ANPEP, HOXC5, SLC1A5, ITGB2, ARAP2, SLC5A12, CCDC62, PRELID1, FRAS1, ARHGAP12, HSPA2, AQP2, LDAF1, BMP8B, RIMS2, KRT19, GSDMB, GSC, ABCA10, NT5C2, GRIA1, RUBCN, SMOC1, SCD5, GALNT15, ACSM1, GNPDA2, ABCC3, FAM241A, LEPR, RNF115, RGS7BP, SDSL, F13A1, SLC9D1, CDKN2B, TMEM63C, CCL22, GPR137C, HOXB6, GRHL1, PTCH2, USH2A, ADGRE5, GPX3, ARPP19, CYLD, PRRX1, FHOD3, SFXN1, GSTM3, CLCNKA, CIDEC, PLA2G7, MYH10, CCN4, CTXND1, MYL12A, INHA, GCNT4, CYB5R1, CRIPTO, LRRC42, DOCK8, HSPB7, SMPDL3A, SRXN1, MRPS6, SASH3, IFNLR1, FBP1, DUS2, GPC6, DRP2, CMKLR2, RUNX2, ZNF705A, LMOD2, ACVR1C

Column: Table2.XLSX-Luxi-specific-mRNA-GeneName
Caption: Click here for additional data file
Genes (50): TNP1, FAM170A, FSCN3, ZNRF4, PRSS37, HOXA11, PRM1, TSSK6, PRM2, PLA2G5, FOXF2, LCA5L, UBQLN3, KLHL10, FSIP2, RBM46, ADAM2, TESMIN, NT5C1B, SCG2, HDGFL1, ZNF541, TRH, HOXC11, CBY2, SOFU1, CABS1, ACTL9, SPZ1, ROPN1, MEIOC, MS4A14, H2BC1, H3-5, HSPB9, MUC16, ODF1, HOXA10, FAM135B, GARIN5B, TSSK2, TSSK1B, HMGB4, GSG1, TBC1D21, PGK2, ACTL7A, RNF17, ARMC3, FAM240A

Column: Table2.XLSX-Shandong-specific-mRNA-GeneName
Caption: Click here for additional data file
Genes (20): SLC22A6, G6PC1, C9, PIANP, KCNJ1, GSC, RDH16, SLC22A8, DAO, HAO2, SLC5A12, SLC12A1, UMOD, ACMSD, TMEM63C, SLC17A1, SLC34A1, PAX2, PRSS2, ST14

Column: Table3.XLSX-Luxi_cattle-Genes
Caption: Click here for additional data file
Genes (37): CCDC88C, CA14, HRH2, C7, HOXA10, PRND, CPXM1, ANGPT2, FAM78A, TBX1, MYLK3, PDE4C, ARC, ASIP, GALNT17, SH3RF2, FAM222A, SLC41A3, DDIT4, UNC80, PRM1, HOXA9, IGFBP5, CHRNE, ANKRD9, FOXO1, SLC37A4, CCDC71L, RTN4RL1, SLC16A6, GFOD1, PPARGC1A, DSG4, MAF, MYH1, FHL2, SLC16A3

Column: Table3.XLSX-Shandong_black_cattle-Genes
Caption: Click here for additional data file
Genes (37): UMOD, MDFI, XPNPEP2, SLC1A4, CDH2, TRARG1, SCN3B, PRSS2, SHISA3, FABP4, GALNT15, ALCAM, CACNA2D3, ID2, KLB, WNT5A, MYOM3, SMAD9, PLIN2, PTGER3, MCM10, GPAT3, CYFIP2, RAB40B, PAFAH2, DRP2, SLC12A1, NMT2, PKP2, LIPE, VRK2, CIDEC, ANKRD2, HOXC8, PAQR8, PLIN1, ACSM1
